Paper: PMC4516789
Gene lists read by software from the paper's tables and supplementary files (Rummagene). Names were converted to human gene symbols, whatever the organism studied; row order is not kept.

Column: supp_jem.20142047_JEM_20142047_TableS1.xlsx-Changing_Genes-Unnamed_1; supp_jem.20142047_JEM_20142047_TableS2.xlsx-Changing_Genes-Unnamed_1
Caption: Supplemental Material
Genes (636): KPNA2, ADORA1, HSPB1, SHCBP1, FN1, TXN, MLKL, RFC5, SLAMF8, SLC36A4, DNAJC28, TAP1, CST7, KIF18B, DERA, ZNF827, TMEM156, CXCL3, TMC7, EEF2K, FDPS, CTNND2, MKI67, BEND6, ACOD1, PLA2G7, NFKBIZ, NLRC5, THBS1, HPF1, RUFY3, HS6ST1, RYBP, CBX5, ECHS1, PLIN2, PDE2A, RPS16, UBE2L6, THYN1, RTN1, SAE1, GADD45B, SLAMF7, CDCA2, B4GALNT1, CALCRL, KIF4A, RAB27A, EFNB1, ADRB2, LGALS1, P3H2, RAB32, ATP5PD, PLP1, QPCT, GP9, GLRX3, CDC20, MFSD12, MIB2, CENPI, SAMHD1, SPRY1, NAAA, APMAP, HPCAL1, RIPOR2, RALGDS, SLC24A3, PLP2, HSCB, RACGAP1, CYBB, SMC4, S100A1, EFNB2, ANKH, RHBDF2, GOT1, GARIN4, ITPKC, POLR2F, ECSCR, NAV1, FIGNL1, RAPGEF5, PDK3, ST14, GBP6, ABCB4, LONRF3, PGCKA1, HCAR2, GATM, TANC2, NCAPH, CCNB1, MRPS21, MCM5, FOS, FCRL1, ACOT9, PTPRM, CORO1C, NCAPG2, CDKN2C, ECT2, MRPS6, NCEH1, NUBP2, PTGS2, KYNU, NMI, HMMR, GLA, GBP7, IFI16, SACK1D, CCNB2, PARP11, DYRK4, AZIN1, CIITA, MAP7D3, TICRR, SOD1, IER2, RNASEL, UBE2C, KLK8, ARVCF, ULBP1, CASK, LDLRAP1, TCIM, CHN2, IQGAP1, CHAF1B, MASTL, LRRC8C, PRR11, HAAO, ARL6IP4, JAM2, CHST7, CDCA3, KLF2, MMP14, ADAP1, OTUD1, UQCRB, TRIM59, TROAP, KIF14, TREML2, TOB1, SLC25A37, CHST8, KIF22, GPR65, DUSP7, HACD2, ARID5B, REEP4, CDK1, KCNK12, DRAM1, SQLE, ERF, MTHFD2, DIAPH3, PKMYT1, DUSP6, DUSP1, BUB1B, TAF1D, VCAM1, SOX4, PAG1, TRIM36, TCF19, ASPM, CD40, CD69, ARHGAP5, PGD, SERP1, S100A10, RPL37, ATAD2, SLC25A43, IKBKE, GPX3, SLC2A6, AURKA, HLA-E, CENPN, ENPP2, IRF1, AURKB, NEK2, UFC1, CBX4, NCAPD2, ADGRG5, IFI30, MAP4K1, TBC1D7, MAD2L1, ZDHHC14, XDH, PARPBP, MAGED1, IER5, ITGAL, CXXC5, IQGAP3, INTS6, DNA2, PROX1, DTL, CNN3, CD36, HSPH1, SIRPB1, ETHE1, KIF20A, IL1RN, NABP1, FKBP1B, MAML3, BRIP1, DNASE1L1, SCIMP, SELENOW, BRI3BP, NUBP1, HLA-DRB5, ISOC1, KNL1, TSPAN18, GOT2, FCGRT, CD244, SIGLEC8, WARS1, WEE1, NUSAP1, PHLDA1, NFKBIA, CCR7, GNPTAB, HNMT, ARHGEF40, BORA, PLK2, RAB7B, GLB1, MAN2A1, CPD, BPNT2, SERPINE1, USP12, TTR, ARHGEF39, EEIG2, SCPEP1, ABCA9, IFRD1, ARRDC3, NEIL3, SPAG5, PSRC1, NPNT, CD74, MYOF, PADI2, CHURC1, KIF11, HLA-DMB, UHRF1, SLC2A5, CARMIL1, CLEC7A, LACTB2, MID1, CLN6, GLRX, MCTP1, CRELD2, ARHGEF3, MIS18BP1, RRP7A, CDC25B, BANK1, WDHD1, MID1IP1, CERS6, BATF2, CABLES1, GPR35, MYBPH, FOXM1, RSPO1, HLA-DQA1, FOSB, NPL, MLPH, FXYD5, NME2, MCM7, ASF1B, MSRB1, ARL2BP, CSRNP2, EPS8L1, BUB1, GEN1, TMEM140, DEPDC1, DNAJB2, RHOB, ST3GAL6, CLEC4M, CCNF, SDC4, CEP68, HLA-DQB1, GEM, MYO5A, HGF, ARAP3, TMEM138, ATP11B, IL15RA, GALNS, HAT1, ANPEP, RASGRF2, CKAP2, TUT4, GAS2L3, PRDX5, CLEC12A, BANF1, ERRFI1, MYO1B, CAMK2N1, MELK, BIRC5, C19orf38, IGF2BP3, E2F8, DOCK9, DNASE1L3, KIF23, JDP2, PCLAF, RTCB, DNAJB1, CPQ, ALDH3B1, LTC4S, TPI1, BST1, STMN1, ATP10A, RARS1, LOXL3, UCK2, IGF2R, KIF15, NAALAD2, SLC43A3, HMOX1, PRKCE, NVL, RLIG1, PDYN, TCTN3, RRM1, PSMA1, NUF2, E2F1, PRAM1, ANTXR2, CIT, WDFY1, SNCAIP, RRM2, GPR18, WHRN, CLCN7, TLR1, H2AC1, PPARGC1B, SLFN13, CD44, H2AX, SNAP25, ALDH18A1, BMP2, C2, CALHM6, NOD1, SPOCK1, AGMO, CTSE, EIF4A2, DENND2D, KLF4, LGALS3, HLA-DMA, ANXA5, ADAM8, CENPE, INCENP, ADAMTS1, CENPA, RNASEH2B, COA5, CFP, DCAF1, GIMAP6, ATM, NDUFA3, TLR5, STAG3, RAB6B, CDK5R1, POLE, EIF3K, FSCN1, TPX2, PRELID1, TMEM106A, DEPTOR, ACVR2A, STAP1, TUBA1A, CLEC4E, GPR183, PIK3R5, MAF, ARL8A, SH3BGRL, MICU2, DLGAP5, MMP25, CDC25C, FYN, TOP2A, H1-3, CLCF1, HK3, CD72, SLC66A3, NDUFS6, MR1, SLC40A1, RMDN3, S1PR1, ZBP1, CD300LF, SMYD2, TMEM67, TBC1D12, PPP1R10, CISH, ADAMTS16, TACC3, GPR34, XRCC5, SOCS2, PLXNA4, PPP1R15A, DIAPH1, GABBR1, LOX, MSR1, MPP1, TNFRSF17, PFKP, GGH, EZH2, IL18BP, IL33R, VIM, TWSG1, KHDRBS3, TSPAN17, SLC20A1, CIP2A, PGAP1, DNAJB9, GBP4, CSRP1, SGCB, PLK1, SEMA4A, ARHGAP19, ZDHHC2, ZDHHC21, SERPING1, UPK1B, HLA-DOA, TXNDC16, NCAPG, TSPO, CFB, TMX4, TP53I11, CEP55, CCNA2, PSMB4, CDCA7L, CITED2, MCUB, PCP4, CAPN1, CAPG, GCA, TCEAL1, ST8SIA6, IRF4, GLS, CDKN3, MET, BLM, C1orf226, SLC31A1, EDN1, CDH23, CDK4, PGK1, DBF4, ANLN, CBFA2T3, DDHD1, STAT1, PRC1, PDIA5, ELMO1, SMPDL3A, PARP12, STOM, PEAK1, DDX11, GBP5, PRIM1, CSF2RB, GYG1, GBP3, TRPV4, GGT5, ZSWIM5, IL12RB1, SLC6A9, STAT2, ATP1A3, VPS54, PIM1, GPR155, ME2, NDC80, PSTPIP2, CLEC6A, GADD45G, MOSPD2, ARL4D, MXD1, LAP3, ITGA9, HPGD, POMP, PRR5L, TK1, BAK1, GAB1, RHOT1, KARS1, CHEK2, MTSS1, KNSTRN, SHTN1, CSMD3, MYH10, CDC25A, NAMPT, CYP4F2, ETS1, SKA2, HPSE, P2RY2, JUND, MRC2, NEMP1, ZNF667, IL2RG, ESCO2, H2BC13, TSPAN32, KLF12, TGFBI, RBIS, RASGRP4, COX5A, STIL, TMEM204, NUP210, KIF2C, PHF1, RPL3, CD274, ITGAX, H1-2, ARL13B, AIDA, SEMA4G, TRPM2, GBP2, PSME1, SUV39H1, FUNDC2, HLA-A, SIGLEC10, CH25H, DDAH2, MAN1A1, PSMB9, GUSB, ZWILCH, P2RY14, BEST1
